Paper: PMC8521678 (part 1 of 3)
Source: Rummagene, which extracts columns of genes from supplementary tables. Genes are given as human symbols even where the study used another organism, and not in the table's order.

Column: pnas.2105822118.sd01.xlsx-all_clusters-Gene
Genes (1754): AAK1, ABCB1, ABCB4, ABCF1, ABI3, ABLIM1, ABRACL, ACAP1, ACP5, ACSM3, ACTB, ACTG1, ACTN1, ACTN4, ACTR3, ADAM28, ADAR, ADD3, ADGRE5, ADI1, ADK, ADTRP, AFF3, AGO2, AHI1, AHNAK, AHR, AHSA1, AICDA, AIF1, AIM2, AK5, AKAP13, AKAP9, AKNA, AKR1A1, ALDH2, ALDOA, ALOX5, ALOX5AP, AMD1, ANKRD11, ANKRD12, ANKRD28, ANKRD34B, ANKRD35, ANKRD36, ANKRD36B, ANKRD36C, ANKRD44, ANKS1B, ANP32B, ANTXR2, ANXA1, ANXA2, ANXA2R, ANXA5, ANXA6, AOAH, AP1S2, APBA2, APLP2, APMAP, APOBEC3C, APOBEC3G, APP, APRT, AQP3, ARAP2, AREG, ARF1, ARGLU1, ARHGAP15, ARHGAP18, ARHGAP22, ARHGAP24, ARHGAP25, ARHGDIB, ARID3A, ARID5B, ARL11, ARL4A, ARL4C, ARL6IP1, ARL6IP5, ARMH1, ARPC1B, ARPC2, ARPC3, ARPC4, ARPC5, ARPC5L, ARRDC3, ASB2, ASCL2, ASH1L, ATF4, ATF6B, ATG101, ATM, ATOSA, ATP1B3, ATP2B1, ATP5F1B, ATP5F1C, ATP5F1E, ATP5MC1, ATP5MC2, ATP5MC3, ATP5MF, ATP5MG, ATP5PB, ATP6V0A1, ATP6V0B, ATP6V0E1, ATP6V0E2, ATP6V1G1, ATP9A, ATRX, AZIN1, B2M, BACH2, BANF1, BANK1, BASP1, BATF, BAZ2A, BBLN, BCAS1, BCAS2, BCAS3, BCAS4, BCAT1, BCL11A, BCL11B, BCL2, BCL7A, BCLAF1, BEX3, BHLHE41, BICDL1, BID, BIK, BIN1, BIN2, BIRC3, BIRC5, BLK, BLNK, BLOC1S2, BLOC1S6, BRI3, BRK1, BRWD1, BST2, BTF3, BTG1, BTG2, BTK, BTLA, BTN3A2, BZW1, C12orf42, C12orf57, C12orf75, C1QBP, C1orf162, C1orf21, C1orf56, C2orf68, CACYBP, CADM1, CALHM6, CALM1, CALM2, CALM3, CALR, CAMK1, CAMK1D, CAMK2D, CAMK2N1, CAMK4, CAP1, CAPG, CAPN2, CAPZA1, CAPZB, CARD16, CARMIL1, CASP1, CASP8, CAST, CAV1, CBLB, CBX6, CCDC141, CCDC144A, CCDC167, CCDC186, CCDC191, CCDC50, CCDC59, CCDC69, CCDC88A, CCDC88B, CCL3, CCL3L3, CCL4, CCL4L2, CCL5, CCND2, CCND3, CCNG2, CCNH, CCNI, CCNL1, CCR5, CCR6, CCR7, CCSER1, CCSER2, CCT2, CCT3, CCT5, CCT6A, CCT8, CD160, CD180, CD19, CD1A, CD1C, CD2, CD200, CD22, CD226, CD24, CD244, CD247, CD27, CD28, CD300A, CD37, CD38, CD3D, CD3E, CD3G, CD4, CD40, CD40LG, CD44, CD48, CD5, CD52, CD53, CD55, CD58, CD59, CD6, CD63, CD68, CD69, CD7, CD72, CD74, CD79A, CD79B, CD81, CD82, CD83, CD84, CD8A, CD8B, CD96, CD99, CDC25B, CDC42, CDC42EP3, CDCA7, CDCA7L, CDK4, CDK5R1, CDK6, CDKL2, CDT1, CDV3, CEBPA, CEBPD, CELF2, CENPF, CEP128, CFAP251, CFL1, CFLAR, CHCHD10, CHCHD2, CHD2, CHD7, CHD9, CHGB, CHI3L2, CHMP2A, CHMP7, CHN2, CHPF, CHST12, CHST2, CIITA, CIRBP, CITED2, CKAP4, CKLF, CKS2, CLDND1, CLEC2B, CLEC2D, CLEC4C, CLIC1, CLIC3, CLIP1, CLK1, CLMB, CLNK, CLTA, CMC1, CMSS1, CMTM3, CMTM7, CMTM8, CMTR2, CNBP, CNIH1, CNIH4, CNN2, CNPY3, CNR2, CNTNAP2, COA1, COBLL1, COL19A1, COL6A3, COQ7, CORO1A, CORO1B, COTL1, COX4I1, COX5A, COX6A1, COX6C, COX7A2, COX7A2L, COX7B, COX8A, COXFA4, CPA5, CPEB4, CPM, CPNE3, CPNE5, CR2, CRELD2, CREM, CRIP1, CRISPLD2, CRTAM, CSF1, CSF2RB, CSGALNACT1, CSK, CSKMT, CSRNP1, CST3, CST7, CTLA4, CTNNAL1, CTNNB1, CTSA, CTSB, CTSC, CTSD, CTSH, CTSS, CTSW, CTSZ, CTTN, CXCL13, CXCR3, CXCR4, CXCR5, CXCR6, CXXC5, CYB561A3, CYBA, CYBB, CYCS, CYSLTR1, CYSTM1, CYTH4, CYTIP, DAAM1, DBI, DBN1, DBNL, DCAF12, DCTPP1, DDIT3, DDIT4, DDX17, DDX21, DDX24, DDX39A, DDX39B, DDX3X, DDX5, DEF8, DEK, DENND2D, DENND3, DERL3, DGKA, DGKD, DGKZ, DHRS9, DIAPH3, DIP2A, DKK3, DNAJA1, DNAJB1, DNAJB6, DNAJB9, DNAJC1, DNASE1L3, DNMT1, DNPH1, DOK2, DONSON, DPEP2, DRAM2, DRAP1, DSTN, DTHD1, DUSP1, DUSP16, DUSP18, DUSP2, DUSP4, DUSP6, DYNLL1, DYNLT3, EAF2, EBF1, EBI3, EBNA1BP2, EEF1A1, EEF1B2, EEF1D, EEF1G, EEF2, EFHD2, EGR1, EID1, EIF1, EIF1B, EIF3A, EIF3D, EIF3E, EIF3F, EIF3H, EIF3I, EIF3J, EIF3K, EIF3L, EIF4A1, EIF4A2, EIF4A3, EIF5, EIF5A, EIF5B, ELAPOR1, ELF1, ELK3, EMB, EML4, EMP1, EMP3, ENO1, ENTPD1, EOMES, EPAS1, EPC1, EPHX2, EPM2AIP1, EPOP, EPSTI1, ERAP2, ERH, ERP29, ETS1, ETV7, EVI2A, EVI2B, EVI5, EVL, EZR, F2R, FAABTP, FABP5, FAIM2, FAM107B, FAM177B, FAM3C, FAM43A, FAM53C, FANK1, FASLG, FAU, FBL, FBLN5, FBLN7, FBXO32, FBXW7, FCER1G, FCER2, FCGR2B, FCGR3A, FCGRT, FCMR, FCRL1, FCRL2, FCRL3, FCRL5, FCRL6, FCRLA, FGD2, FGFBP2, FGFR1, FGR, FHIT, FILIP1L, FKBP11, FKBP1A, FKBP2, FKBP5, FLNA, FLT1, FLT3LG, FNBP4, FNDC3A, FOS, FOSB, FOXB1, FOXP1, FOXP3, FRMD4B, FTH1, FTL, FUS, FUT7, FXYD5, FYB1, FYN, FZD3, GABARAPL1, GABPB1, GADD45A, GADD45B, GADD45G, GALM, GAPDH, GAPT, GAS6, GATA3, GBP1, GBP2, GBP4, GBP5, GCA, GCAT, GCC2, GCHFR, GCNT1, GCSAM, GDF7, GDI2, GFOD1, GGA2, GIMAP1, GIMAP2, GIMAP4, GIMAP5, GIMAP6, GIMAP7, GINS2, GK, GLCCI1, GLIPR1, GLIPR2, GLRX, GLS, GLUL, GMDS, GMFG, GNG2, GNG4, GNG5, GNG7, GNLY, GOLGA8B, GPATCH4, GPR155, GPR171, GPR18, GPR183, GPRIN3, GPSM3, GPX1, GPX4, GRAP2, GRB2, GRHPR, GRN, GSAP, GSTK1, GSTP1, GTF3A, GTF3C6, GUK1, GYPC, GZMA, GZMB, GZMH, GZMK, GZMM, H1-10, H1-2, H1-3, H1-4, H1-5, H2AC6, H2AC8, H2AZ1, H2AZ2, H2BC15, H2BC5, H3-3A, H3-3B, H4C3, HAGHL, HAPLN3, HAVCR2, HCLS1, HCST, HDAC1, HDAC7, HELLS, HERPUD1, HES4, HEXIM1, HHEX, HIGD1A, HINT1, HLA-A, HLA-B, HLA-C, HLA-DMA, HLA-DMB, HLA-DOA, HLA-DOB, HLA-DPA1, HLA-DPB1, HLA-DQA1, HLA-DQA2, HLA-DQB1, HLA-DRA, HLA-DRB1, HLA-DRB5, HLA-E, HLA-F, HM13, HMCES, HMGA1, HMGB1, HMGB2, HMGN1, HMGN2, HNRNPA0, HNRNPA1, HNRNPA2B1, HNRNPA3, HNRNPAB, HNRNPC, HNRNPDL, HNRNPF, HNRNPH1, HNRNPK, HNRNPLL, HNRNPR, HOMER2, HOPX, HOXB2, HPGD, HRH2, HS3ST1, HSBP1, HSD17B11, HSH2D, HSP90AA1, HSP90AB1, HSP90B1, HSPA5, HSPA8, HSPA9, HSPD1, HSPE1, HSPH1, HVCN1, HYCC1, ICA1, ICA1L, ICAM2, ICAM3, ICOS, ID2, ID3, IDH2, IDH3A, IDS, IER2, IER5, IFI16, IFI27L2, IFI44L, IFITM1, IFITM2, IFNAR2, IFNG, IFNGR1, IFRD1, IFT57, IGBP1, IGFBP4, IGL, IGLL5, IKZF2, IKZF3, IL10RA, IL21, IL21R, IL23A, IL27RA, IL2RA, IL2RB, IL2RG, IL32, IL3RA, IL4R, IL6, IL6R, IL6ST, IL7R, ILF2, IMPDH2, INPP4A, INPP4B, INPP5D, INTS6, IQGAP2, IRAG2, IRF1, IRF2BP2, IRF7, IRF8, IRS2, ISCU, ISG20, ITGA4, ITGA6, ITGAE, ITGAL, ITGAX, ITGB1, ITGB2, ITGB7, ITGB8, ITK, ITM2A, ITM2B, ITM2C, ITPR1, ITSN2, JAKMIP1, JAML, JCHAIN, JMJD1C, JPT1, JUN, JUNB, JUND, KCNG1, KCNK5, KCNN3, KDM6B, KHDC4, KIAA0319L, KLF2, KLF4, KLF6, KLF7, KLHL6, KLK1, KLRB1, KLRC1, KLRC2, KLRC4, KLRD1, KLRF1, KLRG1, KSR2, KTN1, LAG3, LAIR1, LAMP5, LAP3, LAPTM5, LAT, LAT2, LAX1, LBH, LBR, LCK, LCP1, LCP2, LDHA, LDHB, LDLRAP1, LEF1, LENG8, LEPROTL1, LGALS1, LGALS3, LGALS3BP, LGALS9, LGMN, LHFPL6, LILRA4, LILRB1, LILRB4, LIMD2, LIMS1, LITAF, LMAN1, LMNA, LMO2, LMO4, LMO7, LNPEP, LPAR6, LPP, LRBA, LRRC26, LRRFIP1, LRRK2, LRRN3, LSP1, LTB, LUC7L3, LY6E, LY86, LY96, LYAR, LYL1, LYN, LYPLAL1, LYRM4, LYSMD2, LYST, MACF1, MACROD2, MACROH2A1, MAD1L1, MAF, MAGEH1, MAL, MALT1, MAML2, MAN1A1, MANF, MAP1A, MAP3K8, MAPKAPK2, MARCHF1, MARCKS, MARCKSL1, MAST4, MATK, MBD4, MBNL1, MBP, MCL1, MCTP2, MCUB, MDH2, MDM4, MEF2C, MEST, METTL8, MFHAS1, MGAT4A, MGST2, MICAL3, MIF, MIS18BP1, MKI67, MLLT3, MMP17, MNDA, MOB3C, MPEG1, MPHOSPH8, MPRIP, MRPL51, MRPS6, MS4A1, MS4A6A, MSI2, MSL3, MT-ATP6, MT-CO1, MT-CO2, MT-CO3, MT-CYB, MT-ND1, MT-ND2, MT-ND3, MT-ND4, MT-ND4L, MT-ND5, MT-ND6, MT1E, MT2A, MTSS1, MYADM, MYB, MYBL1, MYBL2, MYCBP2, MYDGF, MYL12A, MYL12B, MYL6, MYL6B, MYLIP, MYO1E, MYO1F, MYO1G, MYO6, MZB1, N4BP2L2, NAB1, NABP1, NACA, NANS, NAP1L1, NAP1L4, NBEAL1, NBL1, NBPF19, NCALD, NCF1, NCF4, NCOA3, NCOA7, NCOR2, NDFIP1, NDFIP2, NDUFAB1, NDUFB2, NDUFS5, NDUFS6, NDUFV2, NEDD9, NEIL1, NELL2, NETO2, NFATC1, NFIA, NFKB1, NFKB2, NFKBIA, NFKBIZ, NHLRC3, NHP2, NIBAN1, NIBAN3, NINJ2, NKG7, NKTR, NMB, NME1, NOG, NOLC1, NOP10, NOP16, NOP53, NOP56, NOSIP, NPC2, NPDC1, NPM1, NR3C1, NR4A1, NR4A2, NRN1, NSD1, NSD3, NSMCE3, NT5C3A, NT5E, NTRK3, NUAK2, NUCB2, NUCLEOLIN, NUDC, NUFIP2, OAS1, OAZ1, ODC1, ODF2L, OFD1, OGA, OGT, OLFM2, OPTN, ORAI2, OSBPL10, OSTC, OTUD5, OTUD7A, OXNAD1, P2RX5, P2RY10, P2RY14, P4HB, PA2G4, PABPC1, PADI4, PAG1, PAICS, PAIP2, PALLD, PARK7, PARP1, PARP14, PARP15, PARP8, PARVB, PASK, PATL2, PAX5, PAXX, PBXIP1, PCBP1, PCDH9, PCLAF, PCSK1N, PCSK7, PDCD1, PDCD5, PDE3B, PDE4B, PDIA3, PDIA4, PDIA6, PDK1, PDLIM1, PEBP1, PECAM1, PFDN5, PFN1, PGAM1, PGK1, PGM2L1, PHACTR1, PHACTR2, PHB1, PHF1, PHF21A, PHLDA1, PHYKPL, PIK3AP1, PIK3C2B, PIK3IP1, PIK3R1, PILRB, PIM1, PIM2, PIM3, PIP4K2A, PITPNC1, PKIA, PKIG, PKM, PLA2G2C, PLAAT3, PLAAT4, PLAC8, PLCG2, PLD4, PLEC, PLEK, PLEKHA2, PLEKHF1, PLEKHF2, PLEKHO1, PLP2, PLPP5, PMAIP1, PMEPA1, PNISR, PNN, PNOC, PNRC1, POLD4, POLR2J3, POLR2L, POMP, POU2AF1, POU2F2, POU3F1, PPA1, PPIA, PPIAL4G, PPIB, PPM1K, PPP1CA, PPP1CC, PPP1R10, PPP1R14B, PPP1R15A, PPP2CA, PPP2R2B, PPP2R5C, PPP3CA, PRDM1, PRDX1, PRDX2, PRDX4, PRDX6, PRELID1, PRF1, PRG4, PRKCA, PRKCB, PRKCH, PRKD3, PRMT1, PRMT2, PRNP, PRPF38B, PRPSAP2, PRR4, PRR5L, PRSS2, PSAP, PSIP1, PSMA2, PSMA4, PSMA5, PSMA7, PSMB1, PSMB2, PSMB3, PSMB6, PSMB9, PSMD8, PSME1, PSME2, PTCRA, PTGDR, PTGER2, PTGER4, PTGES3, PTK2B, PTMA, PTMS, PTP4A1, PTP4A2, PTPN11, PTPN13, PTPN14, PTPN18, PTPN2, PTPN6, PTPN7, PTPRC, PTPRE, PTTG1, PVALB, PYCARD, PYHIN1, QRSL1, RAB11FIP1, RAB27A, RAB37, RABGAP1L, RAC1, RAC2, RACK1, RALA, RALGPS2, RAN, RANBP1, RAP1A, RAP1B, RARA, RASGRP2, RASGRP3, RASSF6, RBM25, RBM3, RBM39, RBM6, RBM8A, RBPJ, RBX1, RCAN2, RCAN3, RCSD1, RDH10, REEP5, REL, RELB, RERE, RESF1, RETREG1, REXO2, RFC1, RFTN1, RGCC, RGL4, RGP1, RGS1, RGS10, RGS13, RGS19, RGS2, RHBDF2, RHOA, RHOB, RHOH, RIC3, RICTOR, RIPOR2, RNASE6, RNASET2, RNF125, RNF130, RNF145, RNF149, RNF19A, RNF213, RNGTT, RORA, RPA3, RPL10, RPL10A, RPL11, RPL12, RPL13, RPL13A, RPL14, RPL15, RPL17, RPL18, RPL18A, RPL19, RPL21, RPL22, RPL22L1, RPL23, RPL23A, RPL24, RPL26, RPL27, RPL27A, RPL28, RPL29, RPL3, RPL30, RPL31, RPL32, RPL34, RPL35, RPL35A, RPL36, RPL36A, RPL36AL, RPL37, RPL37A, RPL38, RPL39, RPL4, RPL41, RPL5, RPL6, RPL7, RPL7A, RPL8, RPL9, RPLP0, RPLP1, RPLP2, RPS10, RPS11, RPS12, RPS13, RPS14, RPS15, RPS15A, RPS16, RPS17, RPS18, RPS19, RPS2, RPS20, RPS21, RPS23, RPS24, RPS25, RPS26, RPS27, RPS27A, RPS27L, RPS28, RPS29, RPS3, RPS3A, RPS4X, RPS4Y1, RPS5, RPS6, RPS6KA4, RPS7, RPS8, RPS9, RPSA, RRAS2, RRBP1, RRM2, RSL1D1, RSRP1, RTCB, RTKN2, RUBCNL, RUNX3, S100A10, S100A11, S100A4, S100A6, S1PR1, S1PR2, S1PR4, S1PR5, SAMD3, SAMD9, SAMD9L, SAMHD1, SAMSN1, SAP18, SARAF, SARDH, SASH3, SAT1, SATB1, SBDS, SCGB3A1, SCIMP, SCML1, SCML4, SCPEP1, SCT, SDF2L1, SDR42E2, SEC11C, SEC14L1, SEC61B, SEC61G, SEC62, SEL1L, SEL1L3, SELENOH, SELENOK, SELENOM, SELENOS, SELENOT, SELL, SELPLG, SEMA4A, SEPTIN6, SEPTIN7, SEPTIN9, SERBP1, SERF2, SERINC5, SERP1, SERPINA9, SERPINE2, SERPINF1, SERTAD1, SESN1, SESN3, SET, SF1, SF3B6, SFPQ, SFXN1, SH2D1A, SH2D2A, SH3BGRL, SH3BGRL3, SH3BP2, SH3BP5, SH3KBP1, SH3TC1, SIAH2, SIRAL2, SIRPG, SIT1, SKAP1, SKAP2, SKIL, SKP1, SLA, SLAMF1, SLAMF6, SLAMF7, SLC12A6, SLC16A10, SLC20A1, SLC25A3, SLC25A45, SLC25A5, SLC25A6, SLC27A2, SLC2A3, SLC30A4, SLC38A1, SLC38A11, SLC38A2, SLC39A10, SLC3A2, SLC40A1, SLC5A3, SLC9A9, SLFN5, SMARCB1, SMC4, SMCHD1, SMCO4, SMIM14, SMIM43, SMPD3, SMPDL3A, SMS, SNRPB, SNRPD1, SNRPE, SNRPF, SNRPG, SNX2, SNX22, SNX29, SNX3, SNX9, SOCS3, SOD1, SON, SORL1, SOX4, SP100, SP110, SP140, SPATS2, SPATS2L, SPCS1, SPCS3, SPI1, SPIB, SPINT2, SPN, SPOCK2, SPRY1, SPRY2, SPTSSB, SQSTM1, SREBF2, SRGN, SRM, SRP14, SRRM2, SRSF1, SRSF2, SRSF3, SRSF5, SRSF7, SRSF9, SSBP1, SSBP2, SSPN, SSR3, SSR4, ST8SIA1, STAG3, STAM, STAP1, STAT1, STAT2, STAT3, STING1, STIP1, STK17A, STK17B, STK4, STMN1, STMN3, STOM, STRBP, STX11, STX7, SUB1, SUMO1, SUMO2, SUN1, SUN2, SUSD3, SUSD4, SVIP, SWAP70, SYK, SYNE2, SYNGR2, SYNRG, SYPL1, SYT11, SYTL1, SYTL3, TAGAP, TAGLN2, TAP1, TARS3, TBC1D1, TBC1D10C, TBC1D4, TC2N, TCEA1, TCF4, TCF7, TCL1A, TCL1B, TENT5A, TENT5C, TERF2IP, TEX9, TFRC, TGFBI, TGIF1, THADA, THEM4, THEMIS, TIGIT, TIMD4, TIMM13, TIMM8B, TIMP1, TK1, TKT, TLE4, TLE5, TLK1, TLR10, TMBIM6, TMC8, TMEM107, TMEM123, TMEM154, TMEM204, TMEM230, TMEM232, TMEM245, TMEM273, TMEM50A, TMEM63A, TMIGD2, TMSB10, TMSB4X, TMT1A, TNFAIP3, TNFRSF13B, TNFRSF13C, TNFRSF17, TNFRSF18, TNFRSF1B, TNFRSF25, TNFRSF4, TNFRSF9, TNFSF10, TNFSF13B, TNIK, TNIP3, TNRC6B, TOB1, TOMM7, TOX, TOX2, TPD52, TPD52L1, TPI1, TPM2, TPM4, TPP1, TPR, TPST2, TPT1, TRA2B, TRABD2A, TRADD, TRAF1, TRAF3IP3, TRAF4, TRAF5, TRAPPC1, TRAT1, TRIB2, TRIM13, TRIM22, TRIM38, TRIM56, TRMT13, TRPS1, TSC22D1, TSC22D3, TSHR, TSHZ2, TSPAN13, TSPAN2, TSPAN5, TSPO, TSPYL2, TTC14, TTC21A, TTC39C, TTC9C, TTN, TUBA1A, TUBA1B, TUBB, TUBB2A, TUBB4B, TUT4, TXK, TXN, TXNDC11, TXNDC17, TXNIP, TYMP, TYMS, TYROBP, UBA52, UBASH3A, UBB, UBC, UBE2B, UBE2D3, UBE2E2, UBE2E3, UBE2J1, UBE2L3, UBE2L6, UBE2N, UCP2, UGCG, UGP2, ULK2, UNC93B1, UPF2, UQCRB, UQCRH, UQCRQ, USP15, UTRN, UVRAG, VAMP2, VAMP8, VASP, VAV3, VDAC1, VIM, VMP1, VNN2, VOPP1, VPREB3, VPS37B, VSIR, WARS1, WDFY4, WDR86, WIPF1, WSB1, WSB2, XAF1, XBP1, XCL1, XCL2, XRRA1, YBX1, YBX3, YIPF4, YME1L1, YPEL2, YPEL3, YPEL5, YWHAB, YWHAE, YWHAH, YWHAQ, YWHAZ, ZAP70, ZBP1, ZBTB10, ZBTB16, ZBTB20, ZBTB38, ZC3H12D, ZCCHC7, ZDHHC21, ZEB2, ZFAT, ZFP14, ZFP36, ZFP36L1, ZFP36L2, ZMYM2, ZNF101, ZNF106, ZNF267, ZNF281, ZNF318, ZNF331, ZNF397, ZNF629, ZNF638, ZNF75A, ZNF791, ZNRF1, ZWINT

Column: pnas.2105822118.sd01.xlsx-B-C1-Naïve-Gene
Genes (448): ABCB4, ABRACL, ACAP1, ACP5, ACSM3, ACTB, ACTG1, ACTR3, ADAM28, ADD3, ADK, AFF3, ALDOA, ALOX5, ANKRD44, ANXA6, APLP2, ARHGAP24, ARHGDIB, ARID5B, ARL11, ARMH1, ARPC1B, ARPC3, ATM, ATP6V0A1, ATP6V1G1, B2M, BACH2, BANK1, BASP1, BCL11A, BCL7A, BIRC3, BLK, BLNK, BLOC1S2, BTF3, BTG1, BTK, BTLA, C12orf42, C1orf162, CALHM6, CAMK1D, CAMK2D, CAPG, CARMIL1, CCDC191, CCNI, CCR6, CCSER1, CD180, CD19, CD1C, CD200, CD22, CD24, CD37, CD40, CD48, CD52, CD53, CD69, CD72, CD74, CD79A, CD79B, CD83, CDCA7L, CFL1, CHI3L2, CLEC2B, CLEC2D, CLIC1, CLK1, CLMB, CNR2, COL19A1, CORO1A, COTL1, CR2, CTSH, CTSS, CXCR4, CXXC5, CYB561A3, CYBA, CYBB, CYSLTR1, DBI, DDX17, DDX5, DGKD, DPEP2, DUSP1, EAF2, EBF1, EEF1A1, EEF1B2, EEF1D, EEF2, EIF3D, EIF3E, EIF3F, EIF3H, EIF3L, ENO1, ERP29, EVI2B, EVL, FAABTP, FAM177B, FAU, FCER2, FCGR2B, FCMR, FCRL1, FCRL2, FCRL3, FCRL5, FCRLA, FGD2, FOS, FOSB, FOXP1, FTH1, FTL, FXYD5, GABPB1, GAPDH, GAPT, GBP1, GBP2, GBP4, GCNT1, GDI2, GGA2, GLIPR1, GNG7, GPSM3, GYPC, H1-10, H1-2, H3-3A, H3-3B, HHEX, HLA-DMA, HLA-DMB, HLA-DOA, HLA-DOB, HLA-DPA1, HLA-DPB1, HLA-DQA1, HLA-DQA2, HLA-DQB1, HLA-DRA, HLA-DRB1, HLA-DRB5, HLA-E, HMCES, HMGB2, HNRNPA1, HNRNPF, HS3ST1, HSP90AB1, HSPA8, HVCN1, HYCC1, ICAM2, IFITM2, IFNGR1, IFT57, IGL, IGLL5, IKZF3, IL21R, IL4R, IL6, IMPDH2, IRF8, ISG20, ITM2B, JUN, JUNB, KCNG1, KLF2, KLF6, LAIR1, LAPTM5, LAT2, LBH, LDHA, LDHB, LILRB1, LNPEP, LRRK2, LTB, LY6E, LY86, LYL1, LYN, MACROD2, MARCHF1, MARCKSL1, MBD4, MDM4, MEF2C, MPHOSPH8, MS4A1, MT-ATP6, MT-CO1, MT-CO2, MT-CO3, MT-CYB, MT-ND2, MT-ND3, MT-ND4, MTSS1, MYL12A, N4BP2L2, NACA, NCF1, NEIL1, NIBAN3, NKTR, NOP53, NPM1, NT5E, OAZ1, ORAI2, P2RX5, P2RY10, P2RY14, PABPC1, PARP14, PAX5, PCDH9, PDLIM1, PFDN5, PFN1, PGK1, PHACTR1, PHF21A, PIK3AP1, PIK3IP1, PKIG, PKM, PLAC8, PLCG2, PLEKHA2, PLEKHF2, PLPP5, PNISR, PNOC, PNRC1, POLD4, POMP, POU2AF1, POU2F2, PPA1, PPIA, PPM1K, PPP1R15A, PRDX1, PRKCB, PSMA2, PSMA4, PSMB9, PSME1, PSME2, PTMA, PTPN6, PTPRC, RAC2, RACK1, RALGPS2, RAN, RASGRP2, RBM3, RCSD1, REL, RFTN1, RGS2, RHOB, RHOH, RIPOR2, RNASE6, RPL10, RPL10A, RPL11, RPL12, RPL13, RPL13A, RPL14, RPL15, RPL18, RPL18A, RPL19, RPL21, RPL23A, RPL26, RPL27, RPL27A, RPL28, RPL29, RPL3, RPL30, RPL31, RPL32, RPL34, RPL35, RPL35A, RPL36, RPL37A, RPL38, RPL39, RPL4, RPL41, RPL5, RPL6, RPL7, RPL7A, RPL8, RPL9, RPLP0, RPLP1, RPLP2, RPS10, RPS11, RPS12, RPS13, RPS14, RPS15, RPS15A, RPS16, RPS17, RPS18, RPS19, RPS2, RPS21, RPS23, RPS24, RPS25, RPS27, RPS27A, RPS28, RPS29, RPS3, RPS3A, RPS4X, RPS5, RPS6, RPS7, RPS8, RPS9, RPSA, RRBP1, RSRP1, RUBCNL, S1PR1, S1PR4, SARAF, SAT1, SATB1, SCIMP, SCPEP1, SEC62, SEL1L3, SELENOH, SELL, SH3BGRL, SH3BP2, SIAH2, SKAP1, SKAP2, SLAMF1, SLAMF6, SLC25A5, SLC25A6, SLC2A3, SLC38A11, SMCHD1, SMIM14, SNX2, SNX22, SNX29, SNX3, SORL1, SP100, SP140, SPI1, SPIB, SPRY1, SRSF5, STAG3, STAP1, STAT1, STRBP, STX7, SUMO2, SWAP70, SYK, SYNGR2, SYPL1, SYTL1, TCF4, TCL1A, TLR10, TMEM123, TMEM154, TMSB10, TMSB4X, TMT1A, TNFRSF13C, TNRC6B, TOMM7, TPD52, TPI1, TPT1, TRAF3IP3, TRAF5, TRIB2, TRIM38, TSC22D3, TSPAN13, TTC21A, TUBA1A, TUBA1B, TUBB, TXNIP, TYMP, UBB, UBE2L6, UCP2, UNC93B1, VPREB3, VPS37B, WARS1, WDFY4, YBX1, YBX3, YPEL2, YPEL3, ZBTB16, ZCCHC7, ZFP36L2, ZNF318

Column: pnas.2105822118.sd01.xlsx-B-C2-Naïve-Gene
Genes (425): ABCB4, ABRACL, ACAP1, ACP5, ACTB, ACTG1, ACTR3, ADAM28, ADD3, AFF3, ALDOA, ALOX5, ALOX5AP, ANKRD44, ANXA6, APLP2, ARHGAP24, ARHGDIB, ARL11, ARMH1, ARPC1B, ARPC3, ATM, B2M, BANK1, BASP1, BCL11A, BID, BIN1, BIRC3, BLK, BLNK, BLOC1S2, BRK1, BTF3, BTG1, BTK, BTLA, BTN3A2, C1QBP, C1orf162, CALHM6, CALR, CAMK2D, CAP1, CAPG, CCDC50, CCNG2, CCR6, CCSER1, CCT5, CD180, CD19, CD1A, CD1C, CD200, CD22, CD24, CD37, CD40, CD48, CD52, CD53, CD69, CD72, CD74, CD79A, CD79B, CD83, CDCA7L, CFL1, CHCHD2, CHI3L2, CLEC2B, CLEC2D, CLIC1, CLMB, CNR2, CORO1A, COTL1, CR2, CTSH, CTSS, CXCR4, CXXC5, CYB561A3, CYBA, CYBB, CYSLTR1, DBI, DDX21, DPEP2, DRAP1, EAF2, EBF1, EEF1A1, EEF1B2, EEF1D, EEF2, EIF3D, EIF3E, EIF3F, EIF3H, EIF3L, EIF5A, ENO1, EPSTI1, ERP29, EVI2B, EVL, FAU, FCER2, FCGR2B, FCMR, FCRL1, FCRL2, FCRL5, FCRLA, FGD2, FKBP1A, FTH1, FTL, FXYD5, GAPDH, GAPT, GBP1, GBP2, GBP4, GCA, GCNT1, GDI2, GGA2, GMFG, GNG7, GPSM3, GYPC, H3-3A, HAPLN3, HHEX, HLA-DMA, HLA-DMB, HLA-DOA, HLA-DOB, HLA-DPA1, HLA-DPB1, HLA-DQA1, HLA-DQA2, HLA-DQB1, HLA-DRA, HLA-DRB1, HLA-DRB5, HLA-E, HNRNPA1, HNRNPF, HNRNPK, HSD17B11, HSP90AA1, HSP90AB1, HSPA8, HSPD1, HSPE1, HVCN1, HYCC1, IFI16, IFITM2, IFNGR1, IL21R, IL4R, IL6, ILF2, IMPDH2, IRF8, ISG20, ITGB2, ITM2B, KCNG1, KLF2, LAIR1, LAPTM5, LAT2, LBH, LCK, LCP1, LDHA, LDHB, LGALS9, LILRB1, LRRK2, LTB, LY6E, LY86, LYL1, LYN, MACROD2, MARCHF1, MARCKSL1, MBD4, MEF2C, MS4A1, MT-CO1, MT-CO3, MT-ND2, MT-ND3, MT-ND4, MYL12A, MYL12B, NACA, NBEAL1, NCF1, NEIL1, NHP2, NIBAN3, NME1, NOP10, NOP53, NPM1, NT5C3A, NUAK2, OAZ1, ORAI2, P2RX5, P2RY10, P2RY14, PARK7, PARP14, PARVB, PAX5, PDIA3, PDLIM1, PFDN5, PFN1, PGK1, PHACTR1, PIK3AP1, PIK3C2B, PKIG, PKM, PLAC8, PLCG2, PLEKHF2, PLPP5, PNISR, PNOC, PNRC1, POLD4, POMP, POU2AF1, POU2F2, PPA1, PPIA, PPIAL4G, PPM1K, PRDX1, PRMT1, PSMA2, PSMA4, PSMA7, PSMB3, PSMB9, PSME1, PSME2, PTMA, PTPN6, PTPRC, RAC2, RACK1, RALGPS2, RAN, RANBP1, RASGRP2, RBM3, RCSD1, REL, RFTN1, RHOH, RIPOR2, RNASE6, RPL10, RPL10A, RPL11, RPL12, RPL13, RPL13A, RPL14, RPL15, RPL17, RPL18, RPL18A, RPL19, RPL21, RPL22L1, RPL23A, RPL26, RPL27, RPL27A, RPL28, RPL29, RPL3, RPL30, RPL31, RPL32, RPL34, RPL35, RPL35A, RPL36, RPL36A, RPL37, RPL37A, RPL38, RPL39, RPL4, RPL41, RPL5, RPL6, RPL7, RPL7A, RPL8, RPL9, RPLP0, RPLP1, RPLP2, RPS10, RPS11, RPS12, RPS13, RPS14, RPS15, RPS15A, RPS16, RPS17, RPS18, RPS19, RPS2, RPS20, RPS21, RPS23, RPS24, RPS25, RPS26, RPS27, RPS27A, RPS28, RPS29, RPS3, RPS3A, RPS4X, RPS4Y1, RPS5, RPS6, RPS7, RPS8, RPS9, RPSA, RSL1D1, S1PR1, SARAF, SEC62, SELENOH, SELL, SERF2, SH3BGRL, SH3BP2, SKAP1, SKAP2, SLAMF1, SLAMF6, SLC25A3, SLC25A5, SLC25A6, SMIM14, SNRPE, SNRPG, SNX2, SNX22, SNX3, SP100, SP140, SPI1, SPIB, SPRY1, SRM, STAG3, STAP1, STAT1, STRBP, STX7, SUMO2, SWAP70, SYK, SYNGR2, SYPL1, SYTL1, TCF4, TCL1A, TLR10, TMEM123, TMEM154, TMSB10, TMSB4X, TMT1A, TNFRSF13C, TNRC6B, TPD52, TPI1, TPT1, TRAF3IP3, TRAF5, TRIM38, TSPAN13, TUBA1B, TUBB, TXNIP, TYMP, UBE2E2, UBE2L6, UCP2, UNC93B1, VASP, VDAC1, VPREB3, VPS37B, WARS1, YBX1, YBX3, ZFP36L2

Column: pnas.2105822118.sd01.xlsx-B-C3-Naïve-Gene
Genes (373): ABCB4, ABRACL, ACAP1, ACTB, ADAM28, ADD3, ADK, AFF3, AKAP9, ALOX5, ANKRD44, APLP2, ARGLU1, ARHGAP24, ARHGDIB, ARID5B, ARMH1, ARPC3, ATM, ATP6V0A1, ATP6V1G1, B2M, BACH2, BANK1, BASP1, BCL11A, BCL7A, BIRC3, BLK, BLNK, BLOC1S2, BLOC1S6, BTF3, BTG1, BTK, BTLA, C1orf162, CALHM6, CAMK1D, CAMK2D, CAPG, CCNI, CCR6, CCR7, CCSER1, CD180, CD19, CD200, CD22, CD24, CD37, CD40, CD48, CD52, CD53, CD69, CD72, CD74, CD79A, CD79B, CD83, CDCA7L, CELF2, CHI3L2, CLEC2B, CLEC2D, CLK1, CLMB, CLNK, CNR2, CNTNAP2, COL19A1, CR2, CTSH, CTSS, CXCR4, CXXC5, CYB561A3, CYBA, CYBB, CYSLTR1, DBI, DDX17, DGKD, DPEP2, DUSP1, EAF2, EEF1A1, EIF3D, EIF3E, EIF3F, EVI2B, EVL, FAM177B, FAU, FCER2, FCGR2B, FCMR, FCRL1, FCRL2, FCRL3, FCRL5, FCRLA, FGD2, FOS, FOSB, FOXP1, FTH1, FTL, FXYD5, GABPB1, GAPT, GCNT1, GDI2, GGA2, GNG7, GPSM3, GYPC, H1-10, H1-2, H3-3A, HHEX, HLA-A, HLA-DMA, HLA-DMB, HLA-DOA, HLA-DOB, HLA-DPA1, HLA-DPB1, HLA-DQA1, HLA-DQA2, HLA-DQB1, HLA-DRA, HLA-DRB1, HLA-DRB5, HLA-E, HMCES, HMGB2, HNRNPA1, HOMER2, HS3ST1, HVCN1, HYCC1, IFITM2, IKZF3, IL21R, IL4R, INPP5D, IRF8, ISG20, ITM2B, ITPR1, ITSN2, JUN, JUNB, KCNG1, KLF2, KLF6, LAIR1, LAPTM5, LAT2, LBH, LILRB1, LTB, LUC7L3, LY86, LYL1, LYN, MACF1, MACROD2, MAP3K8, MARCHF1, MARCKSL1, MBD4, MBNL1, MDM4, MEF2C, MICAL3, MOB3C, MPHOSPH8, MS4A1, MT-ATP6, MT-CO1, MT-CO2, MT-CO3, MT-CYB, MT-ND1, MT-ND2, MT-ND3, MT-ND4, MTSS1, MYL12A, N4BP2L2, NACA, NCF1, NEIL1, NIBAN3, NKTR, NOP53, NPM1, NSD3, NT5E, OAZ1, ORAI2, P2RY10, PARP14, PAX5, PCDH9, PDLIM1, PFDN5, PHACTR1, PHF21A, PIK3IP1, PKIG, PLAC8, PLEKHA2, PLEKHF2, PLPP5, PNISR, PNN, PNOC, PNRC1, POU2AF1, POU2F2, PPM1K, PRKCB, PTPRC, RACK1, RALGPS2, RCSD1, REL, RFTN1, RHOH, RIPOR2, RNASE6, RPL10, RPL10A, RPL11, RPL12, RPL13, RPL13A, RPL14, RPL15, RPL18, RPL18A, RPL19, RPL21, RPL23A, RPL26, RPL27, RPL27A, RPL28, RPL29, RPL3, RPL30, RPL31, RPL32, RPL34, RPL35, RPL35A, RPL36, RPL37, RPL37A, RPL38, RPL39, RPL4, RPL41, RPL5, RPL6, RPL7, RPL7A, RPL8, RPL9, RPLP2, RPS10, RPS11, RPS12, RPS13, RPS14, RPS15, RPS15A, RPS17, RPS18, RPS19, RPS2, RPS21, RPS23, RPS25, RPS27, RPS27A, RPS28, RPS29, RPS3, RPS3A, RPS4X, RPS5, RPS6, RPS7, RPS8, RPS9, RPSA, RSRP1, S1PR1, S1PR4, SAMSN1, SARAF, SCIMP, SCPEP1, SEC62, SEL1L3, SELL, SESN1, SH3BGRL, SH3BP2, SIAH2, SKAP1, SKAP2, SLAMF6, SLC30A4, SMCHD1, SMIM14, SNX2, SNX22, SNX29, SNX3, SP100, SP140, SPI1, SPIB, SPRY1, SRSF5, SSBP2, STAG3, STAP1, STK17A, STRBP, STX7, SWAP70, SYK, SYPL1, SYTL1, TARS3, TCF4, TCL1A, TLR10, TMEM123, TMEM154, TMSB10, TMSB4X, TMT1A, TNFRSF13C, TNRC6B, TOMM7, TPD52, TRAF3IP3, TRAF5, TRIM38, TSC22D3, TSPAN13, TTC21A, TUBA1A, TXNIP, UCP2, UVRAG, VPREB3, VPS37B, YBX3, YPEL2, YPEL3, ZBTB16, ZCCHC7, ZFP36L2, ZNF318

Column: pnas.2105822118.sd01.xlsx-B-C4-Memory-Gene
Genes (394): ABRACL, ACAP1, ACP5, ACTB, ACTG1, ADAM28, ADD3, AHNAK, AIM2, ALOX5, ANKRD44, ANXA2, APLP2, ARHGAP22, ARHGAP24, ARHGDIB, ARL4C, ARPC3, ATM, ATP6V0A1, B2M, BACH2, BANK1, BASP1, BCL11A, BCL2, BCL7A, BHLHE41, BIN1, BLK, BLNK, BTF3, BTG1, BTK, CALHM6, CAMK2D, CAPG, CCDC50, CCL3, CCNI, CCNL1, CCR6, CCSER1, CD180, CD19, CD1A, CD1C, CD200, CD22, CD24, CD27, CD37, CD40, CD44, CD48, CD52, CD53, CD69, CD72, CD74, CD79A, CD79B, CD82, CD83, CFAP251, CHI3L2, CITED2, CLEC2B, CLEC2D, CLIC1, CNR2, COBLL1, COL19A1, COTL1, CR2, CRIP1, CTSH, CTSS, CXCR4, CXXC5, CYB561A3, CYBA, CYBB, CYSLTR1, DBI, DGKD, DRAM2, DUSP1, DUSP6, EAF2, EBF1, EEF1A1, EEF1B2, EEF2, EIF1, EIF3D, EIF3E, EIF3F, EIF3H, EIF3L, ERP29, EVI2B, EVL, FAU, FCER2, FCGR2B, FCMR, FCRL1, FCRL2, FCRL5, FCRLA, FGD2, FOS, FOSB, FTH1, FTL, FXYD5, GADD45B, GAPDH, GAPT, GCNT1, GGA2, GNG7, GPR18, GPR183, GPSM3, H1-2, H2BC15, H3-3B, HHEX, HLA-C, HLA-DMA, HLA-DMB, HLA-DOB, HLA-DPA1, HLA-DPB1, HLA-DQA1, HLA-DQA2, HLA-DQB1, HLA-DRA, HLA-DRB1, HLA-DRB5, HLA-E, HNRNPA1, HOMER2, HSP90AA1, HSP90AB1, HSPA8, HVCN1, HYCC1, IDS, IER2, IFITM2, IKZF3, IL21R, IL4R, INPP5D, IRF8, ISG20, ITGB1, ITM2B, ITM2C, JCHAIN, JUN, JUNB, KCNG1, KLF2, KLF4, KLF6, LAPTM5, LAT2, LBH, LDHB, LGALS1, LTB, LY86, LYL1, LYN, MACROD2, MAP3K8, MARCHF1, MARCKS, MBD4, MEF2C, METTL8, MMP17, MNDA, MS4A1, MT-ATP6, MT-CO1, MT-CO2, MT-CO3, MT-CYB, MT-ND1, MT-ND2, MT-ND3, MT-ND4, MYL12A, NACA, NAP1L1, NCF1, NCF4, NEDD9, NEIL1, NIBAN3, NOP53, NPM1, OAZ1, ORAI2, OSBPL10, PABPC1, PARP14, PAX5, PCDH9, PDLIM1, PFDN5, PHACTR1, PIK3AP1, PKIG, PKM, PLAC8, PLCG2, PLEKHA2, PLP2, PLPP5, PNISR, PNRC1, POMP, POU2AF1, POU2F2, PPP1R15A, PRKCB, PTPN18, PTPN6, QRSL1, RAC2, RACK1, RALGPS2, RBM3, RCSD1, REL, RFTN1, RGS2, RHOH, RIC3, RIPOR2, RNASE6, RNASET2, RPL10, RPL10A, RPL11, RPL12, RPL13, RPL13A, RPL14, RPL15, RPL18, RPL18A, RPL19, RPL21, RPL23A, RPL26, RPL27, RPL27A, RPL28, RPL29, RPL3, RPL30, RPL31, RPL32, RPL34, RPL35, RPL35A, RPL36, RPL37, RPL37A, RPL38, RPL39, RPL4, RPL41, RPL5, RPL6, RPL7, RPL7A, RPL8, RPL9, RPLP0, RPLP1, RPLP2, RPS10, RPS11, RPS12, RPS13, RPS14, RPS15, RPS15A, RPS16, RPS17, RPS18, RPS19, RPS2, RPS20, RPS21, RPS23, RPS24, RPS25, RPS27, RPS27A, RPS28, RPS29, RPS3, RPS3A, RPS4X, RPS4Y1, RPS5, RPS6, RPS7, RPS8, RPS9, RPSA, RRBP1, RSRP1, S100A4, S100A6, SARAF, SAT1, SCIMP, SEL1L3, SELENOM, SELL, SEMA4A, SH3BP2, SIAH2, SKAP1, SKAP2, SLC25A6, SLC2A3, SLC38A1, SMARCB1, SMIM14, SNX2, SNX29, SNX3, SOX4, SP100, SP140, SPI1, SPIB, SPRY1, SRSF5, SRSF7, SSPN, STAG3, STAP1, STAT2, STX7, SUMO2, SWAP70, SYK, SYNGR2, SYPL1, TCF4, TCL1A, TCL1B, TENT5A, TEX9, TLR10, TMEM123, TMEM154, TMEM273, TMSB10, TMSB4X, TMT1A, TNFRSF13B, TNFRSF13C, TNRC6B, TOMM7, TPT1, TRAF3IP3, TRAF5, TSC22D3, TSPAN13, TUBA1B, TXNIP, UBA52, UBC, VIM, VPREB3, YBX1, YBX3, YPEL3, ZBTB20, ZFP36L2, ZNF629

Column: pnas.2105822118.sd01.xlsx-B-C5-Memory-Gene
Genes (308): ACAP1, ACP5, ACTB, ACTG1, ADAM28, ADD3, AIM2, ALOX5, ANXA2, ARHGAP24, ARHGDIB, ARPC3, ATM, B2M, BANK1, BASP1, BCL11A, BHLHE41, BIN1, BLK, BLNK, BTF3, BTG1, BTK, CALHM6, CAPG, CCDC191, CCDC50, CCNI, CCR6, CD180, CD19, CD1C, CD22, CD24, CD27, CD37, CD40, CD44, CD48, CD52, CD53, CD72, CD74, CD79A, CD79B, CD82, CLIC1, CNR2, COBLL1, CORO1A, COTL1, CR2, CTSH, CTSS, CXCR4, CXXC5, CYB561A3, CYBA, CYBB, CYSLTR1, DRAM2, DUSP1, EEF1A1, EEF1B2, EEF2, EIF3D, EIF3E, EIF3F, EIF3H, EIF3L, EMP3, EVI2B, EVL, FAU, FCER2, FCGR2B, FCMR, FCRL2, FCRLA, FTH1, FTL, FXYD5, GAPDH, GAPT, GGA2, GNG7, GPR183, H3-3B, HAGHL, HHEX, HLA-B, HLA-C, HLA-DMA, HLA-DMB, HLA-DOB, HLA-DPA1, HLA-DPB1, HLA-DQA1, HLA-DQB1, HLA-DRA, HLA-DRB1, HLA-DRB5, HLA-E, HNRNPA1, HSP90AB1, HSPA8, HVCN1, IFITM2, IGL, IGLL5, IKZF3, INPP5D, IRF8, ITM2C, JCHAIN, JUN, JUNB, KLF2, KLF6, KLK1, LAPTM5, LAT2, LBH, LDHB, LGALS1, LMO4, LSP1, LTB, LY86, LYL1, LYN, MARCHF1, MARCKS, MBD4, MEF2C, METTL8, MNDA, MS4A1, MT-ATP6, MT-CO1, MT-CO2, MT-CO3, MT-CYB, MT-ND1, MT-ND2, MT-ND3, MT-ND4, MYL12A, NACA, NAP1L1, NCF1, NIBAN3, NOP53, NPM1, OAZ1, ORAI2, OSBPL10, PABPC1, PARP14, PAX5, PDLIM1, PFDN5, PHACTR1, PKIG, PKM, PLAC8, PLP2, PNISR, PNRC1, POU2AF1, POU2F2, PPP1R15A, PRKCB, PTPN18, PTPN6, QRSL1, RAC2, RACK1, RALGPS2, RCSD1, REL, RGS19, RIC3, RIPOR2, RNASE6, RNASET2, RPL10, RPL10A, RPL11, RPL12, RPL13, RPL13A, RPL14, RPL15, RPL18, RPL18A, RPL19, RPL21, RPL22, RPL23A, RPL24, RPL26, RPL27, RPL27A, RPL28, RPL29, RPL3, RPL30, RPL31, RPL32, RPL34, RPL35, RPL35A, RPL36, RPL36A, RPL36AL, RPL37, RPL37A, RPL38, RPL39, RPL4, RPL41, RPL5, RPL6, RPL7, RPL7A, RPL8, RPL9, RPLP0, RPLP1, RPLP2, RPS10, RPS11, RPS12, RPS13, RPS14, RPS15, RPS15A, RPS16, RPS17, RPS18, RPS19, RPS2, RPS20, RPS21, RPS23, RPS24, RPS25, RPS27, RPS27A, RPS28, RPS29, RPS3, RPS3A, RPS4X, RPS5, RPS6, RPS7, RPS8, RPS9, RPSA, RSRP1, S100A4, S100A6, SAT1, SCIMP, SEL1L3, SELENOM, SELL, SKAP2, SLC25A6, SMARCB1, SMIM14, SNX2, SNX3, SP140, SPIB, SRSF5, SSPN, STX7, SUMO2, SWAP70, SYK, SYNGR2, SYPL1, TCF4, TLR10, TMEM154, TMEM273, TMSB4X, TMT1A, TNFRSF13B, TNFRSF13C, TNRC6B, TOMM7, TPT1, TRAF5, TSC22D3, TSPAN13, TXNIP, UBA52, UBC, UQCRB, VIM, VPREB3, ZBTB20, ZFP36L2
